Paper: PMC3472312
Source: Rummagene, which extracts columns of genes from supplementary tables. Genes are given as human symbols even where the study used another organism, and not in the table's order.

Column: 1471-2164-13-330-S3.xls-Sheet1-Unnamed_4
Caption: between cells with and without ETEC infection are showed in Figure 1D. Of the 244**3**  Additional file 3Differently expressed immune-related genes in the IPEC-J2 cells post 3 h infection with three ETEC strains separately  Click here for file
Genes (67): PTEN RAB3A CCNB2 IKBKB IGF1R BIRC5 CREB3L4 GADD45A NFKBIA ADRA2A C5 GHR ITGAV LTA FGFR2 FOS TLR4 LEF1 TANK LIF GPX2 ALB IL1RN GHRL F12 ATF4 CD70 CASP10 CHEK2 FCGR2B CD46 STMN1 IL6 CD1D CCL20 CDK1 RAP1A FGFR1 C1S HMGB2 IKBKG IL12A DBI LYZ TRARG1 NOS2 GPX1 RAD51 TP53 PMAIP1 CD82 PGF HAMP FGF9 APTX GADD45G PPP2R5A MMP9 CXCL8 BLM CXCL2 MAPK13 PPM1A FZD3 HSPA1A TLR9 MYC

Column: 1471-2164-13-330-S3.xls-Sheet2-Unnamed_4
Genes (125): THBS1 ADRA2A GBP1 COL5A1 CCL4 GPX1 OAS2 C2 GRK7 BLM TG ATP5F1E BMP4 CSF3 CASP3 MX1 ITGB8 FGFR2 THBS3 COL5A2 DBI PECAM1 GADD45G LYZ IKBKB CASP10 CXCL10 CCNB2 CXCL8 VCAM1 TNC LTA CYCS MEF2C SDC2 RIGI TNFRSF1A TAP1 TNXB ITGA5 ALB IGF1 CCL2 CHEK2 CDK5R1 ACTC1 CD14 CAPN1 IL12A CD274 STAT5A PMAIP1 IGF1R APP CDC42 PAK6 CDK1 CXCL2 GP9 ICAM1 VTN FCGR2B CSF2 ICAM2 PRKAR1A FOS FGFR1 GHR DMD PTEN BDNF ATP5F1A LIF F12 CD82 RAD52 MYC HMGB2 EP300 GADD45A B2M MPZL1 STAT1 ADCY4 IL6 GPX4 SERPINB5 PGLYRP2 COX7A1 DEFB1 OAS1 IL1A CD46 BIRC5 NDUFB8 TNNC1 OASL CAV1 MMP9 CD70 GHRL FZD3 F2 ITGAV ATF4 LEF1 PPARD MYL9 BID RAD51 TNF TLR4 TPM1 TRARG1 PRRT1 ME1 IL1RN FAS GPX2 C3 HAMP STMN1 TNFSF10 TP53 CCL20

Column: 1471-2164-13-330-S3.xls-Sheet3-Unnamed_4
Genes (16): CD40 RIGI OASL CXCL10 PRRT1 CCL5 BLM GPX2 MX1 CD46 CXCL2 IL12A CYCS DBI DMD IL6

Column: 1471-2164-13-330-S3.xls-Sheet4-Unnamed_4
Genes (55): TG TPM2 BLM CTSB PIGR GPX1 CAV1 CCNB2 PGF FCGR2B IL1RN DES IKBKB CAV2 CD36 CCL20 COL5A1 HSP90B1 ALB ACTC1 PDK1 LYZ IL6 PTEN TLR9 SHC3 ICAM1 SRC VCL CD46 CXCL2 TNC RAD51 NFKBIA RAP1A F12 PTGDS CD70 BIRC5 TLR4 CDK1 THBS1 GHR COL5A2 TPM1 CXCL8 DUOX2 CHEK2 HSPA1A C5 SDC2 GPX2 DMD TNXB SH2B3

Column: 1471-2164-13-330-S3.xls-Sheet5-Unnamed_4
Genes (76): IGF1 C2 ITGB8 LYZ PDK1 CASP3 NFKBIA CXCL2 DEFB1 OASL CCL2 F12 TLR4 ISG15 CCNB2 IKBKB BLM EPHX2 CAV2 COL5A2 SHC3 PCK1 PECAM1 CXCL10 PLAU CD46 CPT1A C3 RELA IFIH1 HSPD1 TNF PMAIP1 STAT1 SOCS3 SERPING1 PGLYRP2 TNXB IL1A PAK6 OAS2 ITGA5 VCAM1 GPX1 STAT5A SERPINB5 CD70 CXCL8 SAG IL12A CCL20 GP9 TNC GHR CDK1 PTEN GADD45A CD40 FH RAD51 TNFSF10 MX1 GBP1 MYD88 CSF2 IL1RN CAV1 RIGI SDC2 CASP10 IL6 MYC GPX2 ICAM1 B2M THBS1
